Paper: PMC13761016
Gene lists read by software from the paper's tables and supplementary files (Rummagene). Names were converted to human gene symbols, whatever the organism studied; row order is not kept.

Column: 12866_2026_5741_MOESM1_ESM.docx-0-Stain_No
Genes (12): BBS9, C12orf57, C2, C3, C4A, C5, C6, C7, C9, PLAC8, SUPT20H, TBL1XR1
